Paper: PMC13673927
Gene lists read by software from the paper's tables and supplementary files (Rummagene). Names were converted to human gene symbols, whatever the organism studied; row order is not kept.

Column: v1.xml-Table_1-Unnamed_3
Genes (5): SHISA5, NCKIPSD, DALRD3, WDR6, P4HTM
